Paper: PMC5958133
Source: Rummagene, which extracts columns of genes from supplementary tables. Genes are given as human symbols even where the study used another organism, and not in the table's order.

Column: 41598_2018_26139_MOESM3_ESM.xlsx-Sheet1-gene
Caption: Dataset 2
Genes (648): SF3B4 HSPA14 RDH12 SLC5A6 MT-ND5 GLRA3 SORBS1 SLC7A3 MT-ND4 INCENP AFF2 SPOCK3 SUOX URB1 PIGN RBM25 PDIA4 DVL1 ALDOA SPG7 SORD ATP2A1 NID2 FZD4 AHR DENND2C MDH2 BCKDHA SLC12A9 PPP4R1 CLIP1 PROM1 SLC25A3 ACAT2 EEF1B2 PBX1 CNBP CSAD ZEB1 NUDT19 NUDT12 BLNK LCT CPE ADCY8 SLC25A2 MAP7 PAF1 BCHE ENTPD5 CHI3L1 PHYH CTSK CALM1 TSPAN17 UQCRH SF3A3 UBE4B CDK14 DHX30 DNAJC14 ABCG5 HOMER1 PRSS16 CYP3A4 ANPEP FOXJ1 GPI CDC14A PSMC2 NIT2 LRP6 GYG1 UBE2A KLK13 SLC25A17 ADAM10 TTN CYB5R2 ELAVL2 MPV17 CWC27 PHKA1 SLC24A4 PAX2 TYR PRKG1 GAD1 MUC2 GATA1 MDH1 NPFFR2 SLC25A44 CBX4 CBX5 MT-CO3 LAMB2 PTK2 EPRS1 CANT1 SLC2A1 TUBB SV2A NTN1 CNTN2 FBN1 CRYAB NRCAM CD151 PSMD10 KDM3B MCAM PAX6 COX5A TEAD1 TKFC CHDH CYB561D2 ARID1A TH ACTG1 SARDH MANBA PRKCD MT-ND4L PRSS3 CTNND1 CELSR1 TOB1 DHRS7B PGD SLC15A1 SIX1 CNOT1 SEC23A EEF1G CPEB1 DBT HLCS VWF ETNPPL LIPF EXOSC10 FAHD1 LGR6 ENDOU KMT2C SYT1 MAST2 SLC67A1 EEF1D CPB1 DCAF12 CELSR2 ACP2 PRDX1 SEC61B TENT2 HTT CS LYPLAL1 LPCAT1 DFFA NDUFB4 SPO11 PIDD1 PAX3 ATOH1 PTPN13 PUF60 CHD7 RYR2 AGA MTA2 NDUFB1 SRC CORO1A TBX1 CKM MCCC1 CUBN MT-CO1 EP400 ADAMTS14 STXBP5 ENOPH1 RNF144A TRIM2 TPR APOD FBXL7 UTP15 MT-CYB DAPK1 RABL3 SLC25A12 TTF2 ANK2 SNRNP35 COL4A5 EHMT1 PRSS1 HGD MVD COX6C LAMP1 METTL6 NUP205 TTK FGFR2 ADAMTS1 SLC7A2 ODC1 EEF1E1 SLC27A4 SMPD1 LMO7 POLR2A CAPN15 DNAJB1 PIK3AP1 KMO FKBP1A LDLR AVIL ADGRA3 AMY1B DYRK2 DARS1 SLC37A4 HIBADH CYP8B1 SULT1C4 QDPR FBXL14 FBXL2 F11 ARHGEF17 DDX17 CTNS BCL2L1 BCKDHB MED14 SCPEP1 E2F4 CTR9 EPB41L3 NEO1 ENPEP NUCLEOLIN SPOP EGFR COQ3 SLC30A1 GTF3C1 PLK4 NDUFA7 SLC7A9 RBFOX1 ATRX CORO1B ROBO1 SMARCA2 HIBCH DDIT4 DPP3 GLIS1 PTEN FHL2 ELOVL4 NUDT21 PAXIP1 ASAH2 PMPCA KLK8 ABCC4 SSRP1 SLC2A8 CA6 SRSF4 ANKRD44 CD164 KRT1 LSM6 SDR16C5 MED17 DNA2 SERPINB5 BCR FLNA MIOX CALD1 TPO MEIS1 GRK2 UBC SEC61G MAN2B1 RNF19A DDO WIF1 TRIP12 SCRT1 SLC36A1 GZMM TRIO EIF5B ARHGEF4 MAN2C1 ADGRL3 RDH11 STK24 AGPAT2 NPC2 HSD17B4 GRWD1 DLGAP1 SF3B1 FEM1B ECE2 BDH1 CNTN3 TLR3 RFK NCOR1 TMPRSS15 PTK7 NR4A2 SRRM2 RBM39 YWHAE NPM3 TIA1 EPS15 SMARCC2 NDUFB2 ALDH3A2 SLC26A11 KCTD10 ASCL5 OGT MTNR1A EEF2 ABTB3 TSHZ1 GYS1 CSRP1 TMPRSS9 SMOX LHX2 UPP1 WNT11 RBM14 PTPN1 DBI EGR1 NDUFAB1 MKI67 CES1 DAGLA KRT9 MUTYH UQCRB CNOT6 URAD NACA MLLT3 CD63 DOT1L ZC3H18 HSPG2 SLC24A5 PRDM4 TLR1 MANF XDH PAICS SKP1 ADAMTS13 PGAM2 WDR12 HEXB TFCP2 WDR46 SLC6A1 TPM1 COXFA4 USP3 SLC46A1 NFASC NPEPPS SOD1 SSR3 PTGR1 A4GALT INTS6 HNRNPUL1 PIGZ IVD MAP3K13 ADAMTS19 HSD17B10 SSR4 MMP14 RPTOR CHIA CARM1 PCBD1 XBP1 MME SPTBN1 IP6K3 FLG2 HNRNPR MYO6 SLC12A2 AVPR2 MUC5AC RALGDS ABCC9 DPP4 MPDZ SERPINB6 KIF14 EDF1 THBS1 PTBP2 CNGA1 AFDN BTBD7 AGK TEC HAO1 TRIM71 DNAJA1 PNLIP UPB1 COL5A2 PELO ELP3 DFFB BNIP1 GATA4 G6PD ACSF2 CER1 IFI30 FTH1 ABAT KRT2 AP1S1 OGA PPIF FABP7 NR2E3 TMPRSS3 PTGS1 ABCG2 COX6A1 ALG8 SLC39A7 TENT4B TMPRSS11D FIP1L1 TNNI3 PTGDS HSP90AB1 TRIM45 PIKFYVE NTM FBXL3 PLEC GAPDH PARP16 VDAC2 MINPP1 ITGB1 PHIP MEPCE MBL2 SRSF3 NRF1 DGAT1 PTPN11 NID1 F9 NDUFB3 COX5B PEDS1-UBE2V1 OTX1 NUP35 RERG RACK1 PSMB5 FBXO33 CD96 MYLK HEATR1 MT-ND2 SLC18A2 SLC35B4 USP6 NCOA6 PPM1D TKTL2 COX7A1 PHLPP2 SLC35E1 ACE ADAMTS9 SRRM1 LDHD AGO2 HTR3A GLB1 MAP1A SUPT5H TRIM24 H2BC21 UBE2Q1 PSMA5 NPAS1 CLOCK RIT1 CSK RSF1 SLC25A11 UBR3 CCNA2 PRSS2 AGPAT1 DST ACADSB RANBP2 MZF1 FBXO2 ITPA AGPAT3 MARK1 USP11 CTSF KDM1A PDE7A PEX10 PRSS8 ABCG4 DNAJC16 DNAH2 DUSP12 SLC35F1 ROS1 ZNF729 TSLIG3B SCD GBA1 MYL2 SPSB1 GLIS2 ABCF3 PI4KA FOLR1 CSRP3 CERT1 FLVCR1 FBXL20 ATP2A2 ACSM3 CDC42BPA WAS SIN3A DHX16 KAT6B PATL1 DAG1 ARSB ATOX1 ALG13 TLR8 EEF1A1 UBE2I CYCS POLB CRTC1 CD247 TULP1 FBXO28 RNF31 EIF4G1 MT-ND3 HNRNPM XRN2 PIGK HNRNPA1 GTPBP4 CENPE GGCX DDI1 MYCBP2 DBH CPA2 IMPA1 RRBP1 RCVRN MEX3B TGM1 XIAP ADI1 AGRN FABP1 SP8 GOT1 NUP153 RARS1 SIGIRR TPP2 WRN VPS72 SLC26A2 ALDH7A1 SLC50A1 GOT2 TUBA4A OVCH1 MMEL1 PXN RBM15 COX6B2 DPYD SLC25A26 CBR4 IRS2 THOC2 PCBP3 DHDH STAG1 DDX5 TAF5 ERBIN SLC13A3 HMGCL DSCAML1 TPI1 MT-ATP6 GIT2 LTBP1 ABCA3 SLC25A35 GINS1
